Paper: PMC10817939 (part 3 of 4)
Gene lists read by software from the paper's tables and supplementary files (Rummagene). Names were converted to human gene symbols, whatever the organism studied; row order is not kept.

Column: 41467_2024_45141_MOESM13_ESM.xlsx-Sheet3-Unnamed_6
Genes (938): FAM174B, AHNAK, CDH4, FILIP1, NEURL1, ANGPTL1, EVX2, PTGFR, TBX10, KCNJ2, MYCN, GNAO1, KLHDC8A, HTR7, WNT5A, AHNAK2, PRICKLE2, BDH1, DDR1, NMUR2, RELN, ACAN, TENM4, DHRS2, DUSP23, H2BC21, CHRNB4, C1QTNF2, AMN, CDHR5, ANXA3, BDKRB2, NHLRC4, IFIT2, CD96, ZSWIM8, DMRTA1, WNT2, RFX6, SHC3, HOXD4, HOXB5, SYT12, GPR132, SFRP2, CCDC38, CLIC5, DOCK8, DNAH2, LPP, COL12A1, EPHA1, L1CAM, NCKAP5, CLCNKA, ANO1, CA14, ZNF467, TSSK3, OR2H2, TMTC1, ST8SIA6, KCNH2, CD82, SNAP25, CFAP90, RNF180, SLCO3A1, CPEB3, APOLD1, HOXD1, OSMR, LRRN4CL, REG1A, TOM1L2, KRTAP19-1, NRXN3, ETNK2, STAT5A, DENND1B, MMRN2, SLC11A1, EHBP1L1, DMGDH, EDNRB, FAT3, NRCAM, ACTR3C, GMNC, FLT1, BCAN, SKAP1, RIMS2, SFRP5, UNC79, DERL3, HOXB3, LYPD6B, TMSB15C, GAGE2A, NFIB, HOXA11, TP53INP2, GPC3, H2AC13, MTUS2, OR2B6, KLHL14, MCOLN3, APOM, CNKSR2, PDK4, FOSB, TMC3, LSMEM2, HYDIN, BDNF, NGF, DAPK2, SYT2, NRG1, DUSP26, IFIT3, CDKN1B, MYO5B, PKD1L1, ATOH8, SNAI2, PAX9, AKNA, LHX2, GFY, IRF6, NAV1, NR2E1, SLFN11, KCNJ10, ENTPD3, OVOL2, PODNL1, JMJD7, PROX1, C1QTNF1, PRKCB, FMO5, NAPRT, CCDC170, SYCP3, TOX3, SLC16A2, TRIL, TRPV6, DKK1, CYP1B1, YPEL3, H2BC11, CNR1, WNT7B, CFAP73, NPR1, NXPH3, TGFA, CASQ1, CD1D, RSAD2, ESRP2, RASSF4, SPMIP5, IL1R1, H1-4, HOXB6, SKIDA1, PAMR1, TNK1, A1BG, RELL1, CPNE4, ATXN1, BRINP2, PCED1B, KNDC1, PTHLH, SHANK2, RFPL4A, MAMLD1, PCBP3, LST1, HMX3, CCBE1, MLANA, PLEKHG1, FAM111A, ATP2B3, LRRC66, LRP1B, SALL3, C6orf52, CYS1, RSPH1, VWA2, BEX5, SP6, ITIH5, PHLDA3, SLC24A2, SHROOM2, H2BC13, BEAN1, FBLN7, SYTL4, CACNA1G, PTGS1, H2BC4, SLC15A1, BMF, FILIP1L, SLC9C1, PTGER2, HOXC5, KCNK9, HSBP1L1, THBD, PFKFB1, IKBKE, TMEM139, FOXB1, FAM131B, SLC30A10, MAL2, CYP1A1, HTR3A, FOXA2, DRC5, GAL3ST2, KCNA4, SNX15, COL5A3, ZMAT1, NANOS3, WNT6, LOC730098, GPR35, STAC, GLIPR1, NRP1, RAET1G, GPR37, CLMN, SPTBN5, FAM78B, H2AC16, CFAP58, AQP4, TLE4, ADGRG6, ANO4, RET, C6orf141, PYROXD2, METTL24, FRAT1, THPO, DHRS3, DIRAS3, MYADML2, CHST8, ATXN7, DTX4, STYK1, ATF3, ARL14, CDK5R2, CHRM4, SLC6A17, RIPOR2, RIMS1, MMP12, AXDND1, CDH11, KLHDC1, TRIB2, MTSS1, IL16, VMO1, PLPPR4, NIPSNAP3B, LIMCH1, CAMK1G, STKLD1, SLC40A1, FGF5, DKK3, ZNF365, HOXC11, LAMA3, BAAT, NTNG2, PDZD2, SLC38A4, HCN4, EPHB6, CCM2L, WIF1, LAMB3, CCKBR, SOWAHB, MARVELD2, CYP46A1, GRHL3, C1QTNF3, SEMA3C, LPL, SYT9, RIMS3, CDH3, PRDM8, CCDC17, ADRA1A, BBC3, IGF2, EPAS1, CCNA1, SMOC2, FSTL1, DCST2, NPY, MYOF, EPPK1, THRB, TMEM271, CCN1, ASPRV1, SYNGR4, UNC80, GOLGA7B, LRRTM1, C4A, PHACTR1, ARHGAP6, VWA7, ARHGAP42, PCNX2, CFP, RIMBP3B, SORBS1, LOC102723996, FOXC1, MKI67, TCEAL2, SLC8A1, ST6GALNAC2, STAB1, CORO2B, TMEM236, TMEM37, CALCOCO1, RGS7BP, EPHB1, PTX4, FBLL1, PCDH8, LTB, CENPVL3, GLIS3, ABTB1, FGF17, DGKG, IRAK3, SLC9A9, ATP8A2, FRMPD4, KCNS3, PLEKHM3, TBX21, TCHH, GCOM1, TP53INP1, OPTN, SLC8A3, BMP5, GPR50, PTPRE, PTF1A, TSHZ3, C8G, SYTL2, NEDD9, ITPKB, PABIR3, IGLON5, SCIN, NHLH1, ZNF608, CLCN4, PTGER4, ITGB8, PIWIL4, CR1L, SPDYA, WNT16, XKR7, SLC18A3, DHX58, NR5A2, IGSF10, SESN3, PCK1, TRPV4, REELD1, PRKG1, KLF9, RGMA, PSG4, OTUD1, DSCAML1, SIPA1L2, NALCN, PPP2R2B, TNFRSF11B, CCDC116, MATN2, KIAA0319, LMO7, SLC1A2, PLCE1, VWA5A, FGF13, SHH, UBALD2, CHRNB2, PABPC3, NSG1, RASGRP3, TMEM217, PCSK1, LMOD1, FBLN5, GRM8, KCNN2, GSG1L, KAT6B, FOXC2, GARIN1A, SH3GL2, USH1C, GPRC5A, WAS, CACNA1E, EGR2, B3GALT5, EVPL, CPAMD8, ACSBG1, CDC20B, GAGE13, DNAH3, SNED1, GREM2, SP110, RGS7, SLC16A12, H2BC18, ARPC1B, HOXC12, KLHL24, WNT9A, SH3BGRL3, HOXC4, AFF2, BICDL1, CYP2W1, ANKS1B, LAMA4, IRS1, PLCL1, RARB, CLSTN2, PPL, VIPR1, TGM1, TAF7L, MAN2B2, CD44, PLA2G4C, CLEC4F, KIAA1549L, GABRQ, TNFRSF14, PCDHGC5, DRD4, RNF224, RAB27B, GPR156, NDST4, KCNQ3, TMPRSS2, CHGB, AQP1, GPR158, APBA1, YPEL2, FZD10, PCDH19, REPS2, HECTD2, CCDC92B, OSR1, WDR97, ADAMTS4, SCART1, CCDC3, PNPLA1, CIMAP3, PLPPR1, PDGFRA, NKX6-2, PPP2R2C, B3GALT4, SPEN, SPEF1, FEZF2, IGFBP7, DUOX1, SMIM14, PDE6G, CYRIA, SHISA7, SLC22A23, ANKRD1, CPA4, KEL, SHISA4, HLA-DQB1, RTN4RL1, TKTL1, KCNMA1, HAPLN3, EPCAM, LOC102725191, CAV1, MICALL2, KCNK2, HRH2, CTSK, EVX1, ERO1B, ADAMTS12, ALOX5, SLC45A1, MKX, NAV3, IGFBP3, SOX5, HDAC9, HLX, GCHFR, CALY, HSFX2, ETV1, ITGB3, EBF3, FAM181B, IL17REL, TTYH2, SAMD14, IGSF22, PLPP4, GNG10, SMIM10L2A, C10orf67, ROS1, KCNA3, VAT1L, PTCHD1, NKAIN2, DLL4, PAX2, PAX5, HIPK3, RAB26, STX11, CRYBG1, NATD1, CDC42BPG, REL, COL14A1, GUCY1A2, KLK4, CFB, ETV5, KLHL10, CACNG7, ESYT3, CHST1, ANOS1, MGLL, CCDC85A, DNASE2, KCNA7, SYT14, FAM13C, NOTCH4, SAMD12, CACNB2, ARMC12, FNDC1, ARHGAP21, DEPP1, MAB21L3, FBXO15, PLD5, LOXL1, MDGA1, ACTA1, LDLRAD4, NMNAT2, QPCT, SCUBE1, RASSF9, SLC6A13, KCNJ3, ARR3, COL4A4, CMPK2, PAK3, SLC24A3, SYNM, GUCY2D, DLL1, ZBED6, SLFN5, MYO1A, LYNX1, P4HA3, FOXQ1, ETV7, GABRE, DLX1, CALML4, GRID1, OTOG, ST8SIA2, THSD7A, SORCS1, SETBP1, TNXB, CNNM1, THSD4, ITGA11, LGI1, PTPN14, AIFM2, PRDM12, TNS1, HOXC6, ACER2, CORT, CXCL2, SLC1A4, COL4A3, CDH20, NELL1, SCRT1, CASTOR1, LGALS2, PCDHGC4, NR2E3, HOXD12, IRX4, COL24A1, HTRA1, GNAT1, C6orf118, DLGAP3, PAX1, YBX2, WNT3A, CLDN9, EVA1C, PBXIP1, VSNL1, ANGPT2, HOXA6, TXNDC5, CLVS2, ZNF75D, H4C5, TMEM184A, GPNMB, PTPN6, KREMEN1, KIAA0040, PDE1C, INPP5F, BIK, DUSP6, PLPP2, STXBP5L, BAALC, SP5, MAP2, GSN, GRM2, H3C12, CEACAM19, MAML2, ACKR2, AOX1, HOXD3, KCNK12, KIF12, KCNAB2, ISM1, NIPAL1, NUTM2B, TGFB2, DCAF4L1, ST3GAL1, HPX, GALNT5, ALDH1L1, COL8A1, GAS2L1, KCNA2, APC2, SYNDIG1, ACOXL, PAK5, PCDHA1, CUBN, BICC1, GAB3, HS3ST1, GALNT8, CDC42EP5, DOK6, TMEM191B, SLC35F3, MYL3, COXFA4L3, SLC30A2, ABCB4, CCDC27, SLCO2A1, NIBAN1, PRRG4, FIBIN, VSTM2L, CALML6, PLA2G6, TCEAL3, ANO2, CYP26B1, HMSD, CGREF1, LAMP5, GJD3, ERG, WWC3, MBP, CHAD, SLC1A1, TMSB15A, SQOR, DNAJC15, PIEZO2, CXCL12, JAKMIP3, SECTM1, FHIP2A, SCX, LRRC75A, ITIH6, PLXNA4, H4C8, CDKN1A, DRD2, ADAMTSL3, ELL3, PTGR1, IRS2, C5AR1, GATM, HTD2, AFF3, TCF24, FOXO4, MUC3A, RALGPS1, MYRIP, STON1, TAFA4, PCSK2, TVP23A, NOS1AP, AKAP13, SYBU, IKZF1, INA, FCMR, CCN3, GLS2, PLD1, PER3, LMO2, FIBCD1, GJB2, MRC1, FGD4, LACC1, ITGA8, PDGFD, CACNG4, TCP11L2, PDE4B, PROKR1, DMRT3, PIPOX, SACK1B, NPTXR, CYP2E1, ACHE, B3GAT1, CCDC9B, PAX7, PLEKHA6, SLC44A3, C1orf226, ERFL, BCL11B, AGAP5, ADAMTSL1, FAM110C, ABCA10, ECT2L, ARID5B, RASSF10, PLEKHG4B, GAGE1, CAPN9, CACNA1D, THBS1, STMND1, SPINT1, FANK1, CYP4X1, PDGFB, AVPR1A, CAP2, CTXND1, DCLK3, PTGER1, OLFML2A, TAS1R1, ST8SIA5, CRTAC1, FREY1, ZNF469, OLFML2B, ASTN1, CGA, EGFLAM, SLC25A34, PCDHB8, PCDH7, SAXO1, HS3ST5, KCND3, TAS2R20, ITPR3, PLIN4, NTRK3, EBF4, DNER, PHYHIPL, DPYD, H3C14, SPMIP3, LGALS9, RASA4, GFRA3, ZFP36, CCN2, CFAP43, DCDC1, SLC22A3, CMKLR2, RAI2, SYNE3, CCER2, HTATIP2, SFXN3, NT5E, MCTP2, HIVEP1, SPTB, DENND6B, EFCAB14, LRATD1, SKOR1, MCMDC2, ITGB2, TNMD, LRP1, CXCL6, BMPER, TC2N, NKAIN3, SLIT2, TNFRSF9, ACRV1, KIF26B, ERBB4, CREB3L1, TMEM151A, ZMYND15, C5, GRIK2, MYRFL, APOBEC3H, OPRK1, TM6SF1, CHP2, IQCN, KCNH3, ITIH3, GALNT3, ABCG8, XG, NT5C2, DNAH12, L3MBTL4, PGCKA1, SPI1, KCNA1, SLC34A2, SOCS3, ADAM12

Column: 41467_2024_45141_MOESM13_ESM.xlsx-Sheet3-Unnamed_7
Genes (942): QPCT, LRRC75A, GPR156, GRM8, NMNAT2, KCNJ10, EVA1C, TGFB2, HSFX2, H4C5, DUSP26, L3MBTL4, DLL1, DRD4, CD44, PTHLH, MARVELD2, AIFM2, HMSD, BICC1, H2AC16, SCX, LRATD1, C1QTNF2, ITGA11, IKZF1, PRICKLE2, NPY, KCNA3, ETV5, RGS7, ZNF608, SALL3, PCDH7, ITPR3, CGA, OLFML2B, TC2N, ERBB4, CLMN, NIPAL1, C4A, MMP12, BAALC, C6orf52, KIF12, KREMEN1, NUTM2B, KIAA0040, CFAP73, SNAP25, RASSF4, FANK1, TAF7L, WNT2, CCM2L, COL8A1, LYNX1, IRX4, PCK1, SYTL4, PER3, DNAH12, GSN, DUSP23, OTOG, RSPH1, H4C8, AFF3, YBX2, KEL, LGALS9, PDGFRA, KCNJ3, PLEKHG4B, GOLGA7B, KNDC1, SLC6A17, TCEAL3, AGAP5, DPYD, KRTAP19-1, FZD10, DGKG, ITGB3, PCDHB8, ITIH5, DNASE2, ADGRG6, WNT6, PAX1, AXDND1, TMEM236, PPL, NELL1, CTSK, FNDC1, CYP46A1, GLIPR1, HOXA11, RIMBP3B, GREM2, SHC3, LSMEM2, APOBEC3H, MAB21L3, HTATIP2, SMOC2, GAGE2E, SHISA7, ELL3, FREY1, CCDC27, CCDC17, ZSWIM8, WAS, A1BG, KLHDC8A, DLL4, FIBIN, TGFA, CCER2, BCAN, SHH, TCP11L2, HCN4, HOXC4, HOXB5, TVP23A, UNC79, CAP2, PIEZO2, CTXND1, SNX15, GAGE13, SLC24A2, SPMIP5, C8G, ARID5B, H2AC13, NKX6-2, COL4A3, SLFN5, GLIS3, P4HA3, GCOM1, REPS2, NTNG2, RIMS1, IL16, ATOH8, NRCAM, DLX1, THPO, BRINP2, ECT2L, LMO2, TRIL, GRIK2, CDH11, HOXD12, LDLRAD4, CCNA1, CASQ1, CORT, SLC22A23, CDH4, ETV7, KCNMA1, DMRT3, MTUS2, ARHGAP42, CIMAP3, C6orf141, LRP1, IKBKE, MRC1, SNED1, MKX, STAC, HOXD1, KCNK9, CCN2, CORO2B, PTGER4, FIBCD1, FOXB1, SAMD14, CFAP58, ITIH6, FAM78B, PTPN14, CCDC85A, AFF2, PCDHA1, ZNF469, STXBP5L, HYDIN, NXPH3, LOC102725191, PDPK1, MYADML2, KLF9, SEMA3C, BDNF, CYP4X1, BBC3, CCKBR, H3C12, SIPA1L2, ADAMTS12, TXNDC5, H2BC11, PDZD2, TCHH, LST1, CA14, CD1D, LRRC66, ITIH3, CD82, CUBN, IFIT3, ARPC1B, BICDL1, CPAMD8, KCNH2, CPA4, GRHL3, THBD, DHRS2, CDK5R2, THSD7A, DOCK8, DHX58, APC2, FAM13C, C6orf118, GALNT8, LAMA3, CACNA1G, SLC1A2, CACNB2, ST8SIA5, ANKS1B, SYT14, H3C14, AHNAK2, TRPV4, WNT9A, TTYH2, REG1A, NCKAP5, CLCNKA, SHISA4, INA, IFIT2, HECTD2, ATXN1, CHGB, PTX4, IRF6, PLEKHG1, LRP1B, ISM1, PHACTR1, GMNC, ABTB1, OSMR, PCDHGC4, RNF224, CCDC92B, DDR1, CPEB3, FGF13, PLPP2, RET, NOX5, DKK3, OSR1, MTSS1, CAPN9, SLC22A3, SP110, SORBS1, HMX3, SLC34A2, SCART1, RIPOR2, TOX3, FGD4, REL, METTL24, PSG4, EGFLAM, APOM, INPP5F, CYP1B1, GCHFR, CFAP43, KCNQ3, OPTN, ST8SIA6, SH3GL2, SCIN, DRC5, CPNE4, SLC1A4, PBXIP1, IRS2, PROKR1, PRKCB, GUCY1A2, MATN2, MYRFL, ZNF467, CXCL2, XKR7, TMEM37, KCNK12, IGFBP7, SLCO2A1, RAB26, LAMB3, KCNJ2, THRB, KCNK2, DUSP6, PAX7, KLHDC1, GNG10, KCNS3, OR2B6, GPNMB, ABCA10, CHP2, ALDH1L1, CLVS2, KCNN2, EPAS1, ARR3, SLC38A4, CASTOR1, CALY, PRDM12, TNMD, PTGER2, DCDC1, IL17REL, PTGER1, WDR97, REELD1, LACC1, CHAD, GPR50, SLC8A1, ANO4, ROS1, THSD4, NOTCH4, TAS2R20, NEURL1, SLIT2, RELL1, SLC9C1, TP53INP1, CHST1, TENM4, CLSTN2, RFPL4A, HPX, GPR132, FOSB, LGI1, APOLD1, PROX1, DAPK2, KCNA7, SLC24A3, UBALD2, RIMS3, TCEAL2, PABPC3, NT5C2, KCNA1, HOXD4, NR5A2, AQP1, CCDC116, FHIP2A, FGF5, NHLRC4, PDE6G, SLC45A1, SPEF1, HIVEP1, OVOL2, ANGPTL1, B3GALT5, PDK4, HOXA6, DNER, SLC16A2, SYCP3, C1QTNF3, PYROXD2, SLC15A1, SPTB, SLC40A1, SHROOM2, KCNA4, FGF17, ANGPT2, DCLK3, NDST4, TOM1L2, C10orf67, VSTM2L, CMKLR2, COL14A1, PDE4B, DCST2, AVPR1A, KCNH3, RALGPS1, FAM110C, PLCE1, LTB, CDC42EP5, SYNDIG1, TMEM151A, SLC18A3, TNFRSF9, LAMA4, ST8SIA2, KLHL14, WNT3A, MAMLD1, STYK1, MKI67, CDC20B, PAX2, DUOX1, SOX5, ABCG8, HIPK3, CYRIA, GPC3, CDH20, H2BC18, PCED1B, PKD1L1, ANO2, BDH1, ATP2B3, SPTBN5, CLEC4F, TM6SF1, CALML4, ST6GALNAC2, CCDC3, CACNA1E, GFRA3, RELN, SKOR1, COL12A1, NRG1, NRXN3, UNC80, GABRQ, DSCAML1, CHRM4, TCF24, ASPRV1, DKK1, SPINT1, C1QTNF1, DGCR6, RARB, SPI1, HLX, ARL14, HTRA1, SKAP1, EVX1, HTR7, TNS1, FOXA2, SOCS3, RGMA, LMOD1, MAL2, C5, ENTPD3, LHX2, CEACAM19, OLFML2A, ANKRD1, KLHL10, TMEM217, SYT2, IQCN, RAET1G, HLA-DQB1, HOXC6, RAI2, CRYBG1, ADAM12, SLC16A12, ACSBG1, H2BC4, TKTL1, HOXB6, STON1, FAM111A, PDGFD, MRPL23, PPP2R2C, PTGR1, YPEL3, SLC44A3, PHLDA3, PAMR1, TMC3, TAFA4, DCAF4L1, B3GAT1, SHANK2, CCN1, CNR1, NKAIN2, CAMK1G, EFCAB14, CCBE1, RASSF10, CYP2W1, GAL3ST2, ZFP36, TMPRSS2, LPP, LYPD6B, MCOLN3, ARHGAP21, COL24A1, CDH3, FBLL1, IGSF10, STMND1, BDKRB2, IRS1, DNAH3, ACKR2, SKIDA1, OPRK1, FILIP1, TBX10, SQOR, LGALS2, RSAD2, CYS1, HS3ST5, FILIP1L, NOS1AP, FEZF2, WNT5A, KAT6B, GJB2, SLC1A1, RGS7BP, SLCO3A1, MYO1A, EPHA1, PRRG4, LRRTM1, SP6, SMIM14, PTGFR, MYL3, IGLON5, FOXC2, PLEKHA6, GNAT1, VSNL1, CDKN1B, NIBAN1, EPCAM, NAV1, RFX6, CR1L, LOC102723996, CCDC170, PGCKA1, GPR37, MAML2, TRIB2, SLC8A3, TMEM139, GAGE1, NRP1, PAK5, VWA7, ABCB4, VAT1L, CENPVL3, PCNX2, AQP4, NMUR2, FOXO4, VWA2, ZNF75D, PTCHD1, PLCL1, WNT7B, CFP, RAB27B, MDGA1, GPR35, SFXN3, BAAT, ATP8A2, MGLL, H2BC13, TMSB15B, MAN2B2, ESRP2, SLC6A13, SYNE3, GAS2L1, MCMDC2, AHNAK, CCDC9B, CXCL12, GUCY2D, BIK, KCND3, PLA2G4C, CCN3, PCBP3, TSSK3, MYRIP, GPR158, EVPL, HSBP1L1, EGR2, NPTXR, ASTN1, BEAN1, FAT3, SLC30A10, STAB1, NPR1, ATXN7, ITGB8, PLA2G6, NT5E, KCNAB2, COXFA4L3, SPEN, ATF3, TNK1, DEPP1, GJD3, EPHB6, KCNA2, KIF26B, PCDH19, PCDHGC5, MMRN2, SFRP2, SYNGR4, IGFBP3, SYT9, HOXB3, NEDD9, TBX21, FAM174B, ZNF365, ALOX5, ITPKB, CLIC5, FMO5, XG, PLEKHM3, HTR3A, RASSF9, AOX1, ACTR3C, GNAO1, SLC9A9, GRM2, PTGS1, SECTM1, DIRAS3, PRKG1, DMGDH, NAV3, ADRA1A, OTUD1, DENND6B, ACAN, SNAI2, PLPP4, ANO1, STX11, FRMPD4, MAP2, SAXO1, MUC3A, CGREF1, SETBP1, HTD2, SACK1B, DRD2, NFIB, DMRTA1, B3GALT4, CFB, ARMC12, PAX9, GALNT3, AMN, SPDYA, SLC25A34, PLIN4, ACER2, ADAMTS4, PPP2R2B, WWC3, WIF1, FAM181B, USH1C, CACNG4, RNF180, L1CAM, CHRNB2, CNKSR2, KIAA0319, HAPLN3, JAKMIP3, LOXL1, PNPLA1, EDNRB, DHRS3, GFY, EBF3, FSTL1, APBA1, SP5, NTRK3, GATM, YPEL2, CMPK2, ZBED6, HOXD3, SLC30A2, ETV1, TMSB15A, NIPSNAP3B, C1orf226, GPRC5A, PIPOX, HOXC5, IL1R1, LMO7, SYT12, RTN4RL1, WNT16, KLK4, CACNA1D, EVX2, TLE4, ST3GAL1, FBXO15, JMJD7, TMEM191B, PCSK2, MYOF, TAS1R1, GAB3, MYO5B, RASA4, CYP26B1, GLS2, SORCS1, ITGB2, CDHR5, COL4A4, KIAA1549L, CYP1A1, CCDC38, PCSK1, DLGAP3, PLPPR1, CYP2E1, BMPER, CRTAC1, EPHB1, PLPPR4, AKAP13, PTPRE, SCUBE1, ANOS1, KLHL24, TRPV6, FOXC1, PDE1C, GALNT5, TMEM271, PABIR3, SAMD12, NR2E3, LPL, ITGA8, CREB3L1, H2BC21, PHYHIPL, SLFN11, THBS1, FBLN5, ERG, CXCL6, IGSF22, HS3ST1, CDKN1A, ESYT3, LAMP5, TSHZ3, EHBP1L1, TP53INP2, HOXC12, DENND1B, STKLD1, CLDN9, PAK3, PAX5, NHLH1, LRRN4CL, ETNK2, RASGRP3, BMF, FAM131B, PLD1, CD96, RIMS2, SCRT1, SFRP5, CALML6, GRID1, CAV1, NATD1, FOXQ1, ZMAT1, ZMYND15, FLT1, H1-4, SPMIP3, NALCN, ADAMTSL1, VMO1, GABRE, VIPR1, PTF1A, PODNL1, NANOS3, CHST8, MBP, SYBU, EPPK1, EBF4, CFAP90, SLC11A1, CNNM1, ADAMTSL3, DNAH2, DOK6, SMIM10L2A, PFKFB1, ACOXL, PTPN6, DERL3, PRDM8, DTX4, HDAC9, FRAT1, CLCN4, VWA5A, DNAJC15, PDGFB, SH3BGRL3, MCTP2, IGF2, CHRNB4, MLANA, STAT5A, CACNG7, NGF, BMP5, TGM1, HOXC11, PLD5, CDC42BPG, TNFRSF11B, COL5A3, LOC730098, MYCN, PIWIL4, PCDH8, TMTC1, ANXA3, SESN3, AKNA, NR2E1, ACTA1, ERO1B, OR2H2, TNFRSF14, BCL11B, NKAIN3, LIMCH1, MICALL2, TMEM184A, GSG1L, PLXNA4, FBLN7, NAPRT, ERFL, HRH2, FCMR, SYTL2, TNXB, ACRV1, SLC35F3, C5AR1, ACHE, GARIN1A, NSG1, IRAK3, BEX5, ARHGAP6, SYNM, CALCOCO1, SOWAHB

Column: 41467_2024_45141_MOESM13_ESM.xlsx-Sheet3-Unnamed_12
Genes (553): GSDMD, MSH4, TRPM6, MAGEL2, COL9A3, RPL22L1, MLC1, TLX2, ACTG1, EDA2R, GAL3ST1, DRC12, UTS2R, RASIP1, RAG1, GPR135, CPT1C, LRRIQ3, ZNF737, SPARC, GRID2, FBXL7, CRYBA2, CLDN7, GJA1, MAGEA2B, SLC7A5, UNCX, ALPL, PCDHGA10, TAF9, NAALADL2, DNAJC12, ZNF577, MT2A, SYCE1L, MRPL1, PNMA3, VPREB3, ZNF154, SCN2A, NOB1, RAB7B, C3AR1, APOBEC3G, SYT13, SMN2, AK6, NDUFV2, B3GNT7, CALHM5, NPM1, ZNF813, CIART, GLIPR1L1, MYOZ1, LY6K, AEBP1, ZNF83, DNAJA4, RDH12, MAGEB6, PKP3, CCDC181, TMBIM1, PLPP7, DKKL1, CA2, GRM4, NPPC, BCHE, DTWD2, SMN1, EEF1A2, CCIN, ZCWPW2, LOC122539214, KLHL3, SULT1A3, FAM162A, NDRG4, ZNF850, DKK2, ZNF780B, TRIM54, BCO2, PFKFB4, ZIK1, SYT15, LOX, STC2, LAT2, ZNF433, CADM2, MRPS27, GTSF1, TDRD5, AMHR2, TTBK1, CAMK2B, GNRHR, CARD6, MAGEA1, TAL1, SYCE1, SMIM43, NAIP, FGD3, COL3A1, PINX1, RBM44, OLIG1, LPAR6, C7orf25, MAGEB2, PDF, SERPINF1, GPX8, SLC16A5, ZNF222, C1orf167, C1GALT1C1L, TMEM35A, GLIPR1L2, CCDC102B, FER, SPDYC, PIH1D2, KRT8, BRINP3, COX18, TNFSF12, NKPD1, CHADL, ARHGAP25, ZNF568, APLN, ZFP2, INHBE, FAM151B, SULT1C4, ZNF229, ZNF569, ZSCAN18, NIP7, ASPG, SLITRK1, HSPB9, KCTD8, ZC4H2, KNOP1, HAND1, LAT, CYP26A1, PCDHGA6, NRN1, CSDC2, ASPNAT, MAP4K1, PPEF1, TRIM47, LUM, RPGRIP1L, EPHA5, TRAM1L1, NAP1L3, FDXACB1, SULT1C2, ZNF257, MT1X, MAGEE1, ITGAD, EPHA8, MIX23, CTU2, ESPN, MKRN3, ENKUR, MESP2, ZNF23, NCAM2, TLR3, ABCC11, RCN3, BACC1, CTSZ, UPK1B, DRC7, ZNF804A, C3orf49, NPTX1, TANGO6, MRPS24, ZFP82, NQO1, ISL1, MAGEC2, COQ9, ZNF71, ALPK1, EFEMP2, ESPNL, FAAH2, TENM1, ENO2, PLEKHG4, NAE1, CHODL, GABRA3, ZNF808, PLCH2, ZNF320, STBD1, STING1, SULT1A1, ZNF880, DCTPP1, PTX3, RFESD, QRFPR, PCDHGA11, SAPCD1, CRB1, COL11A1, PCDHB14, TNFSF13, DDX19A, OSTC, INSYN2B, PDLIM3, PTPN2, HGF, HILPDA, ARLN, COMMD10, CRYGD, ZCCHC9, TNNC1, PCYT1B, ZNF583, ZNF233, TLR6, STRA6, GBGT1, STAR, ACVRL1, CLDN20, ZNF548, FAM133A, TUBA3D, ZNF726, PROK2, MOCS2, ESRRB, ZNF470, PCP2, ZNF793, CD70, NKD2, CSAG2, MRPS17, ZNF587B, MUC5B, BNIP3, ZNF331, VKORC1, SERF1B, ZNF768, HIF3A, ENPEP, MYOM2, ZNF492, CYP4V2, PDE8B, F10, UNC13D, LCN15, MATK, PADI1, MAPK13, AMPD3, KCP, NEFM, COPZ2, GAP43, NDUFS4, CXCR4, SPOCK3, PTPRN, ZSCAN5A, NMRK2, DCPS, OXTR, NPY5R, PINLYP, NOAZFP, PPFIA4, SELENOP, ALPK3, CSAG3, FOXA3, CSAG1, INAVA, RIOK2, MAGEC1, CTF1, DOC2A, FST, PLEKHA4, OSTN, TPK1, COTL1, SPAG8, RWDD4, ZNF527, ERAP2, LYRM7, ACSM3, MOBP, DNALI1, ZNF829, FHAD1, PTPN20, DEXI, MEIOSIN, LDHA, DOC2B, ZNF416, GCSH, GFI1B, ALDH1A1, TTC34, UGT2A1, SHROOM1, POU6F2, EFNB1, BRSK2, STRC, CORO1A, ZNF486, SLC6A4, HLA-DPA1, RCOR2, KCNS1, TMEM232, TMEM144, FAM216A, CPS1, F2R, FKBP10, HECW1, ZNF582, MS4A15, ZNF443, ZNF385C, FSTL5, ADCY10, SLC2A3, TULP2, ADAMTSL4, NUPR1, ST8SIA4, SCLY, HAS2, SLC26A7, KISS1R, RNF208, ZNF419, HSPA9, EDIL3, ANKRD11, CCR10, DYNLT2B, THBS2, SLITRK3, MAGEA3, ANKRD31, AXL, AGRP, SLC2A1, SCN2B, ZNF528, RENBP, PUS3, GABRB3, MPHOSPH6, MX2, ZC2HC1C, ALOX12B, ZNF254, KLHDC9, SPRY1, NRG2, MXRA8, CETN3, SLCO1A2, TRIM9, MDGA2, CALCRL, MAGEA6, CSRP1, TNNI3, LOC122455342, FAM78A, TNFAIP2, NRK, DTWD1, ITM2A, ZNF85, TAS2R5, GTF2H2, CFAP74, CRIP3, ZNF551, VDAC1, GFAP, OMG, C2orf81, BEST3, LCP1, TYRP1, CERS1, SHISA2, FBXO24, SARDH, CSMD3, ZNF91, GABRB1, NDUFAF2, CBFA2T3, CHD9NB, SDCBP2, NECAB2, SDHD, ANGPTL6, IRF7, MGARP, PDGFRB, LRRTM2, STX1B, LECT2, TSPAN19, ABCG1, FLRT2, ACKR5, CCND1, DNAAF8, PRDM5, SHFL, SOSTDC1, SGCZ, FOXL1, DHODH, TAMALIN, CRYM, ING2, ZNF114, TMEM45B, GAR1, MAGEA12, ARSL, TPPP3, ZNF506, CLDN6, LMO1, ZNF544, BATF2, APOC1, SP100, CMTM3, ZCCHC12, TTC4, GLA, ZNF329, SEMA3G, IFT46, PNPLA4, THBS4, DRC11L, HK2, SYT15B, ZFP28, LRFN5, ARHGEF10, PTGES, VEGFA, ZNF547, CACNG6, SH3BGR, CDH10, NPR2, APRT, MPZL2, PPP1R3C, ZNF471, RPRML, SMIM24, HMOX1, WDR41, ARHGAP40, LOC400499, ALDOC, ZNF285, TCIM, TPH1, HLF, CXXC4, AFMID, HTR2C, NOS3, GDF10, DDR2, SYT5, ZNF404, SAMD15, CD4, PRMT3, ARRDC3, BLK, ZNF682, PCDH10, NTSR1, RNF151, IPO4, LMO3, POLR3G, ATP6V1G2, CX3CL1, ANGPTL2, ZNF28, HMCN2, RGS4, SNCG, LRRC32, FOLR1, UGT2B4, ACKR4, CPNE7, TMEM92, TERT, SAXO5, EXOC1L, EARS2, PRR35, MAGEA2, TMA16, CDH18, CFDP1, GPR20, SPATA9, PSMD7, PSMD5, TAS2R19

Column: 41467_2024_45141_MOESM13_ESM.xlsx-Sheet3-Unnamed_13
Genes (553): ZNF492, RNF208, AXL, OSTC, ZIK1, SGCZ, CX3CL1, PLEKHA4, TRIM54, LRRTM2, MAGEB6, BCO2, CSRP1, UNC13D, ISL1, ZNF527, RDH12, EFEMP2, RENBP, COTL1, NDUFS4, CARD6, TPK1, SCN2B, DNAAF8, SYT15, PTPN2, SULT1C2, ACSM3, ALDOC, TNFAIP2, ALDH1A1, ZNF551, TNNI3, NRG2, TTBK1, CD70, LRRC32, CTU2, DEXI, ZNF419, ANKRD11, ZCWPW2, NKD2, ABCC11, MIX23, MATR3, ZNF804A, TAS2R19, LY6K, FAAH2, PCP2, PDE8B, COL11A1, PKP3, MAGEE1, AEBP1, TYRP1, HAND1, LDHA, TRIM47, SERF1A, RFESD, TTC34, SLC2A3, INSYN2B, ZNF486, CDH18, GPR20, ZNF568, GNRHR, LCN15, ZSCAN5A, C3AR1, GAL3ST1, HMOX1, ZNF91, NPTX1, LUM, PPP1R3C, COL3A1, CPS1, TDRD5, TCIM, ZNF726, ZC4H2, ACTG1, DRC7, TENM1, GABRB3, ZNF114, LAT2, TTC4, ZNF506, SLCO1A2, RAG1, MKRN3, FGD3, KRT8, DNAJA4, CHD9NB, ZNF528, NAE1, COL9A3, HMCN2, DKKL1, ZNF71, MXRA8, SHFL, PFKFB4, PCDHGA6, ZFP2, CPNE7, ZNF285, BLK, NUPR1, SEMA3G, APOC1, NRK, PCDHB14, CTSZ, CERS1, ZNF547, EDIL3, QRFPR, CLDN6, MAGEA1, MAGEB2, UGT2B4, MRPS27, NAIP, TULP2, ZC2HC1C, VEGFA, B3GNT7, FOXA3, MT2A, CMTM3, GRID2, CRYGD, LAT, MAGEL2, MPHOSPH6, BNIP3, APRT, TNFSF13, ZNF582, TNFSF12, TMEM144, PDLIM3, NAALADL2, FOLR1, DDR2, MAGEA2, ANGPTL2, GSDMD, MPZL2, PPEF1, ZNF577, DCTPP1, PCDHGA11, IRF7, ZNF682, STING1, DDX19A, EDA2R, COPZ2, SLC7A5, CLDN7, ESRRB, ZNF583, C1orf167, NQO1, PSMD7, FAM133A, ADAMTSL4, GCSH, MRPS17, PLPP7, KISS1R, PINLYP, SULT1A1, MAGEA3, NPY5R, TAMALIN, ERAP2, HAS2, ARHGAP40, SARDH, OXTR, PINX1, ALPK1, FAM216A, RCN3, FDXACB1, LOC122539214, IFT46, GLA, RGS4, VDAC1, CFDP1, TANGO6, HIF3A, ZNF254, ESPNL, ZNF28, STAR, CLDN20, ZNF385C, SMIM24, NPR2, UPK1B, NTSR1, EPHA5, RAB7B, HSPA9, ZNF548, SMIM43, HLF, ZNF470, SLC26A7, ZNF416, TMEM92, ZNF808, FLRT2, CADM2, ASPG, ENKUR, ZNF780B, EXOC1L, CCDC102B, CD4, SP100, FHAD1, DCPS, AMHR2, TSPAN19, SAXO5, TRIM9, RWDD4, RCOR2, KLHL3, SDCBP2, ZFP28, FKBP10, OSTN, MOBP, DNAJC12, TMBIM1, ZNF329, PDGFRB, ZNF829, LCP1, ARLN, MSH4, PROK2, MAP4K1, MUC5B, PNMA3, MAGEA6, ACVRL1, DRC11L, LECT2, C1GALT1C1L, WDR41, SCN2A, ANGPTL6, ZSCAN18, ZNF793, ZNF768, CDH10, TPH1, CALHM5, GAR1, SHISA2, MAGEC1, MRPS24, ZNF587B, NECAB2, TPPP3, SLC2A1, FBXO24, TMEM35A, NAP1L3, CBFA2T3, PCDH10, CORO1A, CSAG1, STRA6, MESP2, ABCG1, GTSF1, UNCX, MGARP, PCDHGA10, DHODH, SLITRK3, CA2, ZCCHC12, C3orf49, ZNF222, PADI1, DTWD2, LYRM7, CCIN, CCND1, SLITRK1, HK2, ACKR5, C7orf25, ING2, RBM44, GBGT1, NPM1, MYOM2, NDUFAF2, SERPINF1, DOC2B, HILPDA, HECW1, SYT5, MOCS2, GTF2H2, MAPK13, FOXL1, CRYM, PTX3, PDF, CYP4V2, MS4A15, LOC122455342, CIART, DRC12, MRPL1, TRAM1L1, ST8SIA4, SCLY, TLR3, FAM78A, CETN3, CYP26A1, ENPEP, ZNF331, IPO4, CAMK2B, GABRB1, ARHGAP25, CTF1, ESPN, COQ9, BRSK2, MAGEA12, CHADL, ALPL, MDGA2, ZNF544, CFAP74, PLCH2, ZNF404, PLEKHG4, CXCR4, ZNF737, MLC1, NRN1, C2orf81, SPARC, SULT1A3, EPHA8, ITGAD, GAP43, CPT1C, MT1X, PRDM5, ZNF880, SPOCK3, FSTL5, GRM4, TLR6, CSMD3, CRB1, SELENOP, RNF151, PNPLA4, ZNF233, FER, RPGRIP1L, STBD1, MATK, INHBE, APLN, SMN1, CSAG2, OMG, STX1B, TMA16, BRINP3, GJA1, ZNF23, TAS2R5, HGF, MAGEC2, DNALI1, PCYT1B, RPRML, KCTD8, UGT2A1, COX18, ZNF433, CACNG6, ENO2, ZFP82, NEFM, ALOX12B, ASPNAT, HSPB9, STC2, ZNF257, F2R, LOC400499, TAF9, ZNF229, SLC16A5, PUS3, SYCE1, ZNF320, PPFIA4, LRFN5, ZNF850, BACC1, INAVA, POU6F2, SULT1C4, MAGEA2B, ZNF443, KNOP1, SPATA9, PTPRN, ZNF154, PTPN20, ZNF85, TMEM232, LPAR6, BATF2, ATP6V1G2, KCNS1, LMO1, PIH1D2, BEST3, NCAM2, FBXL7, ALPK3, NOS3, GDF10, NOAZFP, LOX, NPPC, DYNLT2B, LRRIQ3, SYT13, SH3BGR, FAM162A, F10, AFMID, TAL1, TMEM45B, CRYBA2, GFI1B, TRPM6, SAPCD1, NDRG4, EARS2, EEF1A2, ZNF569, AGRP, LMO3, BCHE, CCDC181, ZNF471, SHROOM1, RIOK2, CXXC4, OLIG1, ZNF83, ARRDC3, HTR2C, SAMD15, PSMD5, HLA-DPA1, PTGES, KCP, NKPD1, DOC2A, GPR135, GFAP, GABRA3, SPDYC, FAM151B, RASIP1, THBS2, ADCY10, AMPD3, NIP7, CALCRL, TERT, DKK2, SPAG8, AK6, POLR3G, GPX8, KLHDC9, ARHGEF10, SOSTDC1, NDUFV2, ARSL, RPL22L1, GLIPR1L2, ACKR4, SDHD, FST, COMMD10, ZCCHC9, VPREB3, TNNC1, ITM2A, CCR10, STRC, SYT15B, NOB1, MEIOSIN, SYCE1L, ANKRD31, TUBA3D, CHODL, NMRK2, SNCG, CSDC2, CSAG3, MX2, CRIP3, THBS4, EFNB1, PRR35, APOBEC3G, GLIPR1L1, SLC6A4, MYOZ1, DTWD1, SPRY1, PRMT3, UTS2R, VKORC1, TLX2, ZNF813

Column: 41467_2024_45141_MOESM14_ESM.xlsx-Sheet1-Supplementary_Data_11
Genes (266): COL23A1, MPZ, CRACDL, CFAP54, DHRS2, BNIP3, PARP10, KLK14, NRG1, IFI44L, ADM, IFI27, HAPLN2, BATF2, BEND5, TLE6, IFI6, ENTREP2, IRF6, CASS4, ZFP2, MX2, CSGALNACT1, IFIT1, CYB5R2, OASL, RSAD2, POU5F1, C8orf34, LCAT, ONECUT1, PPP1R1C, CXCR4, ISG15, HNF1A, SP100, FCGBP, BHLHE40, IFI44, LY6K, FUT2, STAT1, TFPI2, KCND2, LRRC56, INHBA, SAMD9, RIMKLA, SPOCK1, TUBB3, HELZ2, TGFB1I1, HELT, ZDHHC1, TPBGL, ADCY5, NME1-NME2, FOLR1, ARHGAP25, PRRT4, BTNL9, SMC1B, ATP6V1G2, IFITM3, IRF9, BHLHE23, RBFOX3, FBN3, AK4, TNS2, RCOR2, INHA, SLC2A1, NDUFV2, LINGO3, WFIKKN1, SP110, DTX4, PAX1, PAQR6, LGALS3BP, KISS1R, VAX1, GABRE, CFAP263, PTH1R, IFIH1, SAPCD1, DNALI1, ADCY10, ANKRD24, IRF7, GAB3, CRABP2, BAALC, DTX3L, MMP24, CEL, BEST1, EMP1, ADGRG2, KCNF1, ZNF563, SIDT1, ZCCHC12, MMP17, SLC5A2, ENO2, RPL3L, SLC30A3, ALKAL2, SOX18, PCDHB2, FOS, COMP, EPSTI1, VEGFA, TMEM59L, KCNJ4, GPR20, ADAMTS16, TMPRSS9, TPH1, SLITRK1, ITGA10, PNMT, SEPTIN5, SHFL, SERPINB8, PRR35, COPZ2, PTX3, CHST4, MX1, EPN3, IL11, TAL1, STX1B, REC8, SOCS1, CNTFR, OAS1, ZBTB20, OAS2, CMPK2, CAPN12, APOL2, CTSO, RDH5, MAGEC1, POU2F2, KCNA2, TAC1, SLCO3A1, PLSCR1, TTPA, PPP1R3C, RUNX3, ZNF433, HES7, STC1, MYOD1, IFITM1, ALDOC, MRPS24, IFIT3, BSPRY, TMEM45A, TMEM74B, FBXO24, SCARF1, DDX60, B3GNT4, CACNG7, C2orf72, KLF14, ESPN, SMPD3, SLC34A3, IGFBP3, KLHL3, PTPRH, ARC, CRTAC1, HAS3, PNCK, BST2, ZNF329, PARP9, PDK1, LRRC73, AQP6, PPFIA4, AARSD1, COL20A1, NPY5R, TRIM21, TUNAR, STRA6, NECAB2, ACP5, ISG20, SLC16A14, GRIK5, NMRK2, VSIR, TMPRSS13, CCT6B, SMIM24, YPEL4, ABI3BP, PFKFB4, RHEBL1, CRHR1, B3GNT9, STPG3, RIGI, CD24, NGFR, ABCA1, TTC21A, TNC, MESP2, HILPDA, SOWAHD, FNDC1, C11orf96, KIF25, NEFM, OAS3, CLDN20, IL15, FST, POMC, PCDHB14, IFI16, ISM2, DPYSL4, MASP2, HERC6, NOXA1, SAXO5, IFI35, GABRQ, ANKRD31, PIH1D2, OLFM1, IFIT2, TMEM178A, KCNS1, CCDC160, IFIT5, PDIA2, GDNF, FAM174B, DDIT4, RASD1, RIPPLY3, CRIP3, PPP1R3G, SNCB, CBARP, EGR3, SLC2A3, PCDHGB6, TDRP

Column: 41467_2024_45141_MOESM14_ESM.xlsx-Sheet1-Unnamed_2
Genes (243): ZNF808, ZMYND15, SYNPO2L, XAF1, MEOX1, RGMA, CYP7B1, GRM8, DHX58, RIGI, PCDHB7, ZNF626, PHEX, P2RX5, SP140L, DMRT3, PER3, MLC1, ZNF442, ZNF878, ZNF813, TRANK1, ZNF256, ABAT, ACR, CLEC4F, ITGB2, FLRT2, TXNDC2, FILIP1, ACKR2, PCDHB13, CLCN4, MX1, ZNF544, DNAH6, ZNF737, PCDHGA1, PCDHA1, PCDHB15, ZNF66, PCDHGA2, ZNF723, FIBIN, PCDHA10, SLFN5, FRY, ZNF331, CALCB, TXNDC5, ZNF844, IGFBP5, ZNF525, PRDM8, ZNF682, ALDH1L1, SNAI2, ZNF671, DTX4, SOX11, PLEKHG4B, PCDHB9, SHFL, SLC9B1, ZNF253, ZNF730, ZNF610, ERV3-1, DMRT1, SKOR1, SULF1, SYNDIG1, LOC102725191, CDH8, SHROOM2, DLGAP3, DSCAML1, ZNF709, ZNF98, IFIT3, LGR5, STIMATE-MUSTN1, ZNF257, ZNF625, PCSK2, APOL6, IGSF21, ACER2, ZNF492, ZNF83, CNIH3, KCNK2, ANXA3, ROBO2, SHROOM4, TAFA2, PDGFA, FRMPD4, TIGD7, ZNF528, NIPSNAP3B, DDX60, PCDHB6, DISP3, ZFP28, IGFALS, DGKG, C4A, BDH1, MYD88, WWC3, SLC6A13, ZNF347, SNCAIP, AFF3, ZNF354C, OAS3, OAS1, TXLNB, PCDHGA6, NPR1, ZIK1, IFIT2, TMC5, H4C8, PCDHGB5, THBD, PCDHGB3, H2AC13, TOX3, TRIM22, SAGE1, PCDHB5, AKR1C3, DNAJC15, ANOS1, ACTR3C, ZNF677, TMEM271, EPHB6, RSAD2, PKD2L2, IFITM3, SEMA4A, HTRA1, ZNF727, ZSCAN18, SP110, CYP27A1, SULT2A1, ZNF793, ZNF429, NCKAP5, PCDHGB2, ZNF93, LRRC17, IFI16, LOC122539214, GPR158, THSD4, OAS2, SDK1, PCDHGB1, ZNF229, PCDHB12, H2BC11, GABRB3, DTX3L, ANGPTL2, ESRP2, ZNF836, MAFB, TENM4, APOBEC3B, PDE4B, ZNF486, MAGEA10, ZNF69, NKX6-2, UNCX, ZNF605, PCDHB11, KCND3, UNC79, C1orf53, ZNF329, PCDHB16, LOC102723996, UNC5A, ZNF90, SAMD9L, PCDHB8, ZNF572, ACTL8, GRM2, PCDHB2, ZNF471, ACP3, NT5C1A, ZNF880, TMEM184A, SLCO3A1, SHC3, IGFL4, NDST4, GBP1, CCDC81, H4C14, ZNF772, ZNF506, FOXQ1, CPXM1, IGLON5, MX2, KLF2, VAT1L, PCDHGA7, GJC2, CLEC18B, IRAG1, VAMP5, PARP12, CMPK2, ZNF43, SNED1, ABCA10, ZNF433, PCDHGC5, IFI44, ATP8B3, P4HTM, MAMLD1, H2BC21, CFAP276, VN1R1, ZNF208, LCN9, ZNF560, TLR3, GJD3, EBF2, CAP2, ZBED6
